Paper: PMC9528720
Gene lists read by software from the paper's tables and supplementary files (Rummagene). Names were converted to human gene symbols, whatever the organism studied; row order is not kept.

Column: jitc-2022-005323supp001.xlsx-S1_DGEA_Tcells-Unnamed_0
Genes (357): CTSD, GIMAP7, AAK1, PRPF8, SDCBP, BCL2, CYP51A1, ETV7, PCBP2, GADD45B, LY6E, PRPF6, GBP5, EEF2, TNFAIP3, PYCARD, PLD3, NUCB1, GBP2, TAP1, HSP90AA1, PTGES3, CD52, XCL2, PRDX1, DDIT3, TOMM20, DDX21, CAPG, HMGN1, PRR13, KDELR2, H1-4, UBE2L6, ATP5ME, SAMHD1, ATF4, CTSC, DPP4, PLSCR1, STK17B, MT-ATP6, CD38, LAMTOR2, VAMP2, LDLR, NDUFB3, PCBP1, VAMP8, CCR7, PSME1, NCOR2, ATOX1, RPL13, DSTN, ATP6V0D1, MT-ND2, KDSR, MYADM, HAVCR2, ATP5F1E, TRIR, HSPB1, GNPTAB, AARS1, FDFT1, STMN1, TPP1, GSTO1, TNFRSF14, ISG15, MINK1, RTN3, SCP2, PEPD, CD84, TNFRSF1B, OXA1L, TNFRSF25, PNRC1, GPCPD1, PDE3B, CCL4, EIF1AX, DECR1, ANXA1, CD6, NDUFA1, PGD, ITGA4, CXCR6, SAT1, CARHSP1, MAPKAPK3, ATP6V0C, GRB2, JPT1, PASK, PRNP, SQLE, CARD16, FTH1, GLUL, PKM, SDF4, PSMB10, CTLA4, ABLIM1, MTDH, EEIG1, SMCHD1, MYD88, MT2A, TAGLN2, SNX2, DOCK8, B2M, YBX1, GAPDH, MYL12A, SOCS1, HNRNPU, CD3D, STAT1, S100A11, CTSA, UPP1, SERF2, BCAP31, NICOL1, LTA, PTPRCAP, HSPA1A, ANXA5, CISH, CCNI, NDUFA3, LAMP2, PPM1G, DOK2, C12orf57, CAT, CTSB, DDIT4, DARS1, CNBP, FTL, NOP10, DHRS7, GZMB, PSME2, TALDO1, ZYX, TIGIT, MYL6, PLIN2, CASC3, MT-ATP8, RPS29, PFN1, DUSP4, SLC1A5, HLA-DRB1, ARL6IP6, SRGN, COMT, EIF2S3, JUN, ZNF683, AKR1A1, NAP1L4, HSPE1, COTL1, EPRS1, GLRX, CHCHD10, KHDRBS1, JAK1, LIMD2, LRPAP1, JUNB, SLC39A10, FLOT1, DDT, CDK6, APOC1, GIMAP4, UBB, SH3BGRL, TXNIP, MDH1, TMSB4X, ALDOA, IFI30, RPS10, IFNG, PSMB8, HLA-DQB1, CDC42EP3, BLVRA, CLIC3, RASSF1, MATK, NFKBIA, MT-ND3, PPP2R5C, KLRC2, LAP3, SPOCK2, PIM1, MCUB, SREBF2, HEXA, SEM1, ATP5MC3, CD74, HLA-DQA1, FYN, LIMS1, ARPC3, SMDT1, CD8B, RPS4Y1, IFITM3, ALOX5AP, CD7, PHF1, RAB11FIP1, GSTP1, DNPH1, MT-ND1, RPL37, GZMK, LYZ, HOPX, NFATC2, DNAJC15, ATP6V1F, RAC1, HLA-DRB5, GNG10, KLRK1, CD27, GSTK1, LGALS9, CD47, TMSB10, GBP4, JAK3, PECAM1, DNASE2, HLA-DRA, BHLHE40, NDUFB1, TUBA1B, TKT, ALKBH7, GBP1, HSPA1B, EVL, SYNE3, STXBP2, ELOB, GUK1, TNFSF14, CD5, HLA-DPB1, NOP53, BTG1, OAZ1, HMGN2, GYPC, PSMB9, RASAL3, GZMA, CALM3, RILPL2, IVNS1ABP, GLIPR2, LITAF, KLF6, PRELID1, TSPO, CD82, KLRD1, BSG, ACP5, U2AF2, AKR1B1, ISG20, PSAP, BIRC3, NUCLEOLIN, RGS1, OGFR, HLA-DQA2, DNAJB1, GPR25, CD48, PET100, HAPLN3, PLAAT4, IL32, VDAC2, LDHA, CTSS, ATP1B1, PRKCB, AHNAK, KIF5B, PTMS, CMTM6, RNF213, FABP5, FKBP1A, LGALS1, AHR, ARL6IP1, HOXB2, HLA-DMA, SIRPG, EEF1B2, PLP2, ANXA2, BST2, EMB, CSTB, MGST3, MAN2B1, FLT3LG, GNLY, SELENOM, KLRC1, CMTM7, IFI6, NELL2, CORO1B, HLA-DPA1, CALM1, APBB1IP, RPL14, CPNE7, DNAJA1, GCHFR, LAMTOR1, FKBP8, ITM2A, AP2S1, NEDD9, UBQLN1, LENG8, SELL, FCMR, ITM2B, PPT1, ATP6V0B, LGALS3

Column: jitc-2022-005323supp001.xlsx-S4_DGEA_Myeloid-Unnamed_0
Genes (303): FABP3, APOC1, PRSS21, CALR, FGL2, JAML, SLC11A1, GRN, HNRNPU, SVIL, ATP5F1E, BCL2A1, ATP5MC2, RBP4, TIMP1, RGS19, RIPOR1, LGALS3BP, HSP90AA1, DNASE2, FABP4, SERF2, PSME2, ELOC, APOBR, AXL, MGST1, CRIP1, ADISSP, ALDH2, CD163, PNPLA6, TMSB10, S100A13, RNASE1, CTSL, NUMA1, RRBP1, TMEM176A, POR, IFIT2, MT-CO2, GSTM1, FCN1, CTSH, NUCB1, SERPING1, EIF1, MT-ND3, CSTB, MAP4, FUCA1, DOK2, MT-ATP6, COXFA4L3, DOCK8, PAG1, TREM1, NFKBIA, RAB11FIP1, KIAA0930, HLA-DQA2, HSPA1A, TKT, CIRSR, PPARG, AP1S2, EEF2, FOS, STAC, MSN, ACOT1, CYP1B1, LY96, INHBA, SELENOM, SELPLG, DDX5, ATOX1, LYZ, TXNIP, FTH1, LIMS1, GLDN, SERPINB6, PLAAT4, HLA-DRB5, MT-ATP8, SLCO2B1, ADAM10, CXCL16, RNASEK, LRP1, DBI, CCL4, CCL24, STAT3, RNF213, BRI3, GPD1, VSIG4, UQCRB, MLPH, EML4, IFIT1, TCEA3, IL1RN, CST3, MT2A, CD9, VASP, LCP1, RGCC, TNFSF13, SOD2, JUNB, SIRPB1, PYCARD, PLAAT3, SLC47A1, GPX3, CTSZ, DNASE2B, AOC3, IGSF6, CNBP, VCP, PTTG1IP, SERPINB1, MME, CAPG, GBP5, MT-ND6, ATP5MJ, DAPK1, IGF1, A2M, ATP13A3, PSAP, MT-ND4, GABARAP, ASAP1, CD37, ITIH5, THEMIS2, SLAMF7, PPP1R15A, DUSP1, MINK1, AKAP9, SLC19A3, APOC2, LILRB4, CFD, TMEM176B, IL1B, ADIPOR1, SSBP3, SERPINA1, SH3BGRL3, OS9, OASL, VAMP5, MARCO, FLNA, HCLS1, CES1, AHNAK, IER3, ATP6V1F, ACOT2, CCL18, MT-ND2, TXN, TDRD3, RPS4X, DNAJB1, CD74, H1-4, MAN2B1, NUCLEOLIN, ACTN4, SLA, MYD88, PRXL2A, PLAC8, JAKMIP2, STMN1, PLIN2, CXCL3, CYB5R3, LY6E, KDELR2, SEPTIN9, DNAJC15, RNF149, HCK, TAGLN2, TGOLN2, MGLL, H3-3B, SCD, VMO1, ADGRE1, PDLIM1, HSPA6, MT-CO3, SGK1, RPS28, SUB1, FCGR2B, PRELID1, MS4A6A, MTHFD2, CACUL1, THBS1, TBXAS1, TGFBI, LIPA, WDR1, PLEC, PECAM1, ITGB2, LSP1, SNX10, CD59, MYADM, FN1, TRIM14, BLVRA, GLUL, MTPN, CALHM6, FOLR3, ARHGAP30, ALOX5, HSPA1B, TGFBR1, TNF, ITPK1, QSOX1, PRDX1, BEX3, IQSEC1, MT-ND1, NICOL1, TCF7L2, CAMP, PYGL, POMP, MX1, MCEMP1, NCF1, NPC2, HLA-E, DST, CCL3, HEXA, RHBDD2, TMBIM1, OSBPL11, RAB5IF, SPOCD1, PCBP1, RMDN3, HP, PTPRE, BEST1, YWHAG, THBD, STXBP2, PPT1, PSMB9, NRP2, LRPAP1, CD82, IER2, HLA-DQB2, FCGR3A, C1QC, MYH9, FTL, AQP3, HSPE1, C8B, HLA-C, DCTN1, PILRA, FPR1, NOP53, RNASET2, PLTP, TNFAIP3, CDC37, SCPEP1, FAM3B, GRB2, GYPC, RPS4Y1, GAA, VAT1, CAT, RPL39
